Paper: PMC9723807
Source: Rummagene, which extracts columns of genes from supplementary tables. Genes are given as human symbols even where the study used another organism, and not in the table's order.

Column: JCB_202203070_TableS1.xlsx-Table_S1-Unnamed_2
Caption: (D) Venn diagram of protein distribution among the three groups of MS data from **Table S1**  shows proteins identified from Sec63−/−, WT Sec63, or Sec63 J-domain mutant sample  Click here for additional data file
Genes (1215): AAAS AARS2 ABHD12 ABHD6 ACADSB ACLY ACSL3 ACSL4 ACTB ACTC1 ACTL6A ACTR1A ADAM10 ADPGK AGPAT1 AGPAT3 AGPAT4 AIFM1 AIMP1 AIMP2 ALB ALCAM ALDH18A1 ALDH1L1 ALDH1L2 ALDH3A2 ALG1 ALG2 ALG3 ALG5 ALG6 AMD1 AMFR AMPD2 ANAPC7 ANO8 ANOS1 ANP32A ANP32B ANXA2 AP1B1 AP2A1 AP2A2 AP2B1 AP2M1 AP3M1 AP3S1 APLP2 APMAP APP ARCN1 AREL1 ARHGEF10 ARID1A ARL1 ARL6IP1 ARL6IP5 ARL6IP6 ARMC8 ARPC3 ASNS ASPH ASPHD2 ATAD3A ATAD3B ATF6 ATF6B ATL2 ATP13A1 ATP1A1 ATP1A3 ATP1B3 ATP2A1 ATP2A2 ATP5F1A ATP5F1B ATP5F1C ATP6AP1 ATP6AP2 ATP6V1F AUP1 B2M B3GAT3 B3GNT2 B4GAT1 BAG2 BAG5 BANF1 BCAP29 BCAP31 BCLAF1 BET1 BNIP1 BRI3BP BRIX1 BSCL2 BSG BTRC BYSL C19orf25 C1QBP C1orf35 C2CD2L C6orf47 CAD CALM1 CALML5 CALR CALU CAMLG CAMSAP3 CAND1 CANX CAPN1 CAPNS1 CASP14 CAT CCAR2 CCDC167 CCDC47 CCT2 CCT3 CCT4 CCT5 CCT6A CCT6B CCT7 CCT8 CD44 CD46 CDC16 CDC23 CDC42 CDIPT CDK1 CDK12 CDK16 CDK2AP1 CDK3 CDK5RAP3 CDK6 CDK9 CDKAL1 CDKN2AIP CEPT1 CERS6 CHCHD1 CHCHD3 CHD3 CHD4 CHP1 CHST14 CHST7 CIAO1 CIAO2B CISD2 CKAP4 CKMT1A CLASP2 CLCC1 CLGN CLPB CLPTM1 CLPTM1L CLTA CLTC CMAS CMBL CNBP CNP CNPY2 CNTN1 COCH COL6A1 COLGALT1 COMT COPA COPB1 COPB2 COPE COPG1 COPG2 COPS3 COPS4 COX5A CPVL CRIM1 CRTAP CSE1L CSNK2A1 CSNK2A2 CSNK2B CSTA CTAGE6 CTAGE9 CTCF CTDNEP1 CTPS1 CYB5A CYB5B CYB5R3 CYP20A1 CYP2S1 CYP2U1 CYP4X1 CYP51A1 DAD1 DAP3 DARS1 DCAF8 DCAKD DCD DCTN2 DDB1 DDOST DDRGK1 DDX1 DDX17 DDX21 DDX24 DDX3X DEGS1 DERL1 DERL3 DGKE DHCR24 DHCR7 DHDDS DHRS13 DHRS7 DHRS7B DHX9 DIS3 DKC1 DLAT DLST DNAAF5 DNAJA1 DNAJA2 DNAJB11 DNAJB12 DNAJB14 DNAJC1 DNAJC16 DNAJC3 DNAJC7 DOLK DPM1 DPM3 DPY19L3 DPY30 DRAP1 DSC1 DSC3 DSG1 DSP DUT DYNC1H1 DYNLL1 DYNLL2 DYNLRB1 E2F7 EBNA1BP2 ECD EDEM1 EEF1A1 EEF1B2 EEF1D EEF1E1 EEF1G EEF2 EFTUD2 EHHADH EI24 EIF2S1 EIF2S2 EIF2S3 EIF3A EIF3B EIF3C EIF3D EIF3E EIF3F EIF3G EIF3H EIF3I EIF3J EIF3K EIF3L EIF3M EIF4A1 EIF4A3 EIF4B EIF4G1 EIF5A ELL ELMOD2 ELOA ELOB ELOC ELOVL5 ELP1 ELP2 ELP3 EMC1 EMC10 EMC2 EMC3 EMC4 EMC6 EMC7 EMC8 EMC9 EMD EPB41L2 EPCAM EPHX1 EPRS1 ERGIC3 ERH ERLIN1 ERLIN2 ERMP1 ERN1 ESYT1 ESYT2 EXOSC6 EXOSC8 EXT2 FABP5 FADS2 FADS3 FAF2 FAHD2A FAM20B FAM241A FAM241B FAM3A FAM3C FAM8A1 FASN FBL FBXL20 FBXW11 FDFT1 FHL1 FKBP11 FKBP4 FKBP8 FLG2 FLNA FNDC3A FTH1 FUCA2 FUS FUT8 FZD6 G3BP1 GALNT3 GALNT7 GANAB GAPDH GART GATAD2A GATD3 GCN1 GDI2 GDPD1 GET1 GET3 GFPT1 GHDC GID8 GLA GLO1 GNL3 GOLM1 GOSR1 GOSR2 GOT2 GPAA1 GPAT3 GPAT4 GPATCH8 GPHRA GPR180 GPS1 GPX8 GRAMD1A GRWD1 GTF2F2 GTF2I H1-1 H1-3 H1-4 H2AC1 H2AC18 H2AC6 H2AZ2 H2BC13 H2BC3 H4C1 HACD2 HACD3 HACL2 HADHA HADHB HAX1 HBA1 HDAC1 HDAC2 HDLBP HGSNAT HLA-A HLA-B HLA-C HM13 HMGB1 HMOX1 HMOX2 HNRNPA1 HNRNPA2B1 HNRNPAB HNRNPC HNRNPD HNRNPF HNRNPH1 HNRNPK HNRNPL HNRNPM HNRNPR HNRNPU HPRT1 HRNR HS2ST1 HS6ST2 HSD17B11 HSD17B12 HSD17B7 HSP90AA1 HSP90AB1 HSP90B1 HSPA13 HSPA1A HSPA1L HSPA2 HSPA5 HSPA8 HSPA9 HSPD1 HSPE1 HSPH1 HTATSF1 HYOU1 IARS1 ICMT IDH3B IGF2BP1 IGSF3 IKBIP ILF2 ILF3 IMMT IMPDH1 IMPDH2 IPO4 IPO5 IPO7 IQGAP1 IRS4 ITGB1 ITPR1 ITPR2 ITPR3 ITPRIP JAGN1 JPH1 JUP KARS1 KCNMB4 KDM1A KDSR KHDRBS1 KIAA2013 KIF5B KIRREL1 KLHL22 KPNA1 KPNA2 KPNA6 KPNB1 KPRP KRT1 KRT10 KRT13 KRT14 KRT16 KRT17 KRT2 KRT4 KRT5 KRT6A KRT73 KRT77 KRT78 KRT80 KRT85 KRT86 KRT9 KRTCAP2 KTN1 LAMP2 LANCL2 LARP1 LARS1 LBR LCLAT1 LDHB LDLR LEMD2 LEMD3 LEPR LGALS3BP LMAN1 LMAN2 LMAN2L LMF1 LMF2 LMNB1 LMNB2 LNPEP LNPK LPCAT1 LPL LRPPRC LRRC41 LRRC59 LRRC8C LRRC8E LSM14A LTAP1 LTN1 LTV1 LUC7L LUC7L2 LUC7L3 MACO1 MAGT1 MAN2A1 MAT2A MBOAT2 MBOAT7 MCCC2 MCM3 MCM4 MCM5 MCM6 MCM7 MCTS1 MDH2 MIA2 MIA3 MIF MLEC MLLT11 MMGT1 MMS19 MOGS MOSPD2 MPDU1 MRM3 MRPL10 MRPL11 MRPL12 MRPL16 MRPL17 MRPL18 MRPL19 MRPL24 MRPL28 MRPL3 MRPL30 MRPL39 MRPL4 MRPL43 MRPL44 MRPL49 MRPL50 MRPL51 MRPL53 MRPL58 MRPL9 MRPS10 MRPS11 MRPS12 MRPS14 MRPS15 MRPS16 MRPS17 MRPS18B MRPS18C MRPS2 MRPS21 MRPS22 MRPS23 MRPS24 MRPS25 MRPS26 MRPS27 MRPS28 MRPS31 MRPS33 MRPS34 MRPS35 MRPS5 MRPS6 MRPS7 MRPS9 MSH6 MTA2 MTDH MTHFD1 MTHFD1L MTHFD2 MXRA7 MYCBP MYL12A MYL6 MYL6B MYO1B MYO1C NAGA NAP1L1 NAP1L4 NASP NAT14 NCAPG NCLN NCSTN NDC1 NDUFA5 NDUFA9 NEFH NFXL1 NIPSNAP1 NME1 NME2 NME4 NOB1 NOLC1 NOMO1 NOMO2 NPTN NRDC NRM NSDHL NSUN2 NT5DC3 NUCLEOLIN NUDC NUDT21 NUP210 NUS1 OAT OPA1 OS9 OSBP OSBPL5 OSBPL8 OTULINL P4HA1 P4HB PABPC1 PABPC4 PAICS PARK7 PARP16 PCBP1 PCBP2 PDCD4 PDHX PDIA3 PDIA4 PDIA6 PDZD8 PES1 PFKL PFKP PGAM5 PGRMC1 PGRMC2 PHB1 PHB2 PHF6 PHGDH PIGA PIGB PIGG PIGH PIGK PIGN PIGO PIGS PIGT PIGU PIP PIP5K1A PKM PNKD PNO1 PNPLA6 POLDIP3 POLR2B POM121 POM121C POMK PON2 POR POTEE PPA1 PPIB PPP2R1A PPP2R1B PRAF2 PRDX1 PRDX2 PREB PRKACA PRKAG1 PRKAR1A PRKCSH PRKDC PRMT1 PRMT5 PRPF19 PRPF31 PRPF8 PRPS1 PRPS2 PRPSAP2 PRSS1 PRXL2A PSAT1 PSMA1 PSMA2 PSMA3 PSMA4 PSMA5 PSMA6 PSMA7 PSMB1 PSMB2 PSMB3 PSMB4 PSMB5 PSMB6 PSMB7 PSMC1 PSMC2 PSMC3 PSMC4 PSMC5 PSMC6 PSMD1 PSMD10 PSMD11 PSMD12 PSMD13 PSMD14 PSMD2 PSMD3 PSMD4 PSMD6 PSMD7 PSMD8 PTBP1 PTCD3 PTDSS1 PTPN1 PTPN2 PTPRD PTPRF PTPRS PTRH2 PTRHD1 PUF60 PYCR2 PYCR3 QPCT QPCTL RAB10 RAB11A RAB11B RAB12 RAB14 RAB18 RAB1A RAB1B RAB21 RAB2A RAB2B RAB35 RAB39A RAB3B RAB3C RAB3GAP1 RAB3GAP2 RAB4A RAB5A RAB5C RAB6A RAB7A RAB8B RAB9A RACK1 RAD23B RAN RANBP1 RANBP10 RANBP9 RAP1A RARS1 RB1CC1 RBBP4 RBBP7 RBFA RBM39 RCN1 RCN2 RDH10 RDH11 RDH12 RDH14 REEP2 REEP3 REEP4 REEP5 REEP6 REPIN1 RER1 REST RETSAT RFC3 RFT1 RHBDD1 RHOT2 RIOK1 RMDN3 RNF170 RPA1 RPA2 RPAP3 RPL10A RPL10L RPL11 RPL12 RPL13 RPL15 RPL17 RPL18 RPL18A RPL19 RPL22 RPL23 RPL23A RPL24 RPL26 RPL26L1 RPL27 RPL27A RPL28 RPL29 RPL3 RPL30 RPL34 RPL35 RPL36AL RPL38 RPL4 RPL5 RPL6 RPL7 RPL7A RPL8 RPLP0 RPLP1 RPLP2 RPN1 RPN2 RPS10 RPS11 RPS12 RPS13 RPS14 RPS15 RPS15A RPS16 RPS17 RPS18 RPS19 RPS2 RPS20 RPS21 RPS23 RPS24 RPS25 RPS26 RPS27 RPS27A RPS27L RPS28 RPS3 RPS3A RPS4X RPS5 RPS6 RPS7 RPS8 RPS9 RPSA RRBP1 RRP12 RTCB RTN3 RTN4 RTRAF RUSF1 RUVBL1 RUVBL2 S100A7 S100A9 SACM1L SAMHD1 SARAF SART3 SCARF2 SCCPDH SCD SCD5 SCFD1 SCYL2 SDE2 SDF2L1 SEC11A SEC11C SEC22B SEC61A1 SEC61A2 SEC61B SEC61G SEC62 SEC63 SEL1L SELENOK SELENOT SERBP1 SERPINB12 SERPINH1 SET SF3A1 SF3A2 SF3A3 SF3B1 SF3B2 SF3B3 SF3B4 SF3B5 SFN SFPQ SGPL1 SGPP1 SHMT2 SIGMAR1 SIL1 SKP1 SLC12A2 SLC1A5 SLC27A2 SLC27A3 SLC27A4 SLC27A6 SLC29A1 SLC30A7 SLC33A2 SLC39A7 SLC3A2 SLIRP SLMAP SMAD1 SMAD3 SMAD5 SMARCA4 SMARCC1 SMARCC2 SMARCE1 SMC2 SMC4 SMIM11 SMPD2 SMPD4 SMR3B SNAP29 SND1 SNRPA1 SNRPB SNRPB2 SNRPD1 SNRPD2 SNRPD3 SNRPE SNRPF SON SPCS1 SPCS2 SPCS3 SPIN1 SPIN2A SPIN4 SPINDOC SPINT2 SPTAN1 SPTLC1 SPTLC2 SQLE SREK1 SRP14 SRP54 SRP68 SRP72 SRP9 SRPK1 SRPRA SRPRB SRRT SRSF11 SSB SSBP1 SSR1 SSR3 SSR4 ST13 ST7 ST7L STIM1 STK38 STK38L STOML2 STRAP STRN STRN3 STT3A STT3B STUB1 STX18 STX5 STX8 SUB1 SUCLG1 SULF2 SURF4 SYNCRIP SYT11 SYVN1 TAP1 TAP2 TAPBP TARS2 TBC1D10B TBL2 TCOF1 TCP1 TECR TEX264 TFAM TFRC TGFB1 THEM6 THUMPD3 TIMM50 TLCD1 TM9SF3 TMBIM6 TMCO1 TMED10 TMED2 TMED3 TMED4 TMED9 TMEM109 TMEM120A TMEM120B TMEM147 TMEM167A TMEM201 TMEM205 TMEM214 TMEM259 TMEM33 TMEM35B TMEM38B TMEM39B TMEM41B TMEM43 TMEM59 TMEM68 TMEM70 TMEM9 TMEM97 TMPO TMT1A TMTC3 TMUB1 TMUB2 TMX1 TMX2 TMX3 TOR1A TOR1AIP1 TOR1AIP2 TOR3A TPM3 TPP2 TRAM1 TRIM13 TRIM21 TRIM28 TRIP6 TRMT112 TSLIG3A TSLIG3B TSR1 TTC1 TTC13 TUBA1B TUBA1C TUBB TUBB2A TUBB3 TUBB4B TUBB6 TUBG1 TUFM TXN TXNDC12 TXNDC15 TXNDC5 TYW1 U2AF1 U2AF2 UBA52 UBAC2 UBE2G2 UBE2J1 UBE2S UBE4A UBL4A UBR2 UBR5 UBXN4 UBXN8 UCK2 UFL1 UGGT1 UGT8 UNC45A UQCRC2 USE1 USP11 USP19 USP20 USP9X VAC14 VAMP3 VAPA VAPB VARS1 VCP VDAC1 VDAC2 VDAC3 VEZT VIM VMA12 VMA21 VMA22 VRK2 WDR26 WDR5 WDR77 WFS1 WLS WWOX XPNPEP1 XPO1 XPO5 XRCC5 XRCC6 XRN2 YBX1 YBX3 YIF1A YIF1B YIPF5 YKT6 YWHAB YWHAE YWHAG YWHAH YWHAQ YWHAZ ZFPL1 ZMPSTE24 ZNF384 ZRANB2 ZW10
